Paper: PMC8209546
Gene lists read by software from the paper's tables and supplementary files (Rummagene). Names were converted to human gene symbols, whatever the organism studied; row order is not kept.

Column: Table_2.xlsx-Supplementary_Table_2-Ensembl_ID
Caption: In fact, LCN2, one of the top upregulated genes in the ITF of uADCs (**Supplementary Table 2**)  Transcript expression profile of the invasive tumor front (ITF) in uterine adenocarcinomas (uADC) and leiomyosarcomas (uLMS)  Click here for additional data file
Genes (232): JCHAIN GLIPR1 ID3 IL20RA ITGB3 FGFR3 HPN SPINK5 IKZF2 RRAD CENPL SEMA4D TNFRSF19 CEACAM5 E2F7 CRMP1 SPOP SLC2A1 FOXJ1 KRT7 WNT5A CCR10 TOP2A BCL2 COL1A1 KRT5 KHK FCMR KIF23 TAGLN CXCL1 CKAP2L IRAK2 CHDH CTSH AKT3 CALML3 RTN1 CD27 CCNE2 CDH1 MAF KRTCAP3 AXL RBM24 F2RL1 PLEKHG6 NEIL3 COL1A2 FN1 ETV4 EPCAM LRBA IQGAP3 SLAMF7 VTCN1 PFKFB4 GAD1 IDH1 MAP3K1 MAP2K6 AHR CD5 CCR4 KRT18 FOXA1 FAM111B CD48 SGO2 TACSTD2 NUF2 CD8B KIF20A TNFSF4 CXCL8 BLNK TNFSF10 FOXP1 IDO1 ZYX CAV1 BMP7 TGFBI MMP12 KRT16 SVIL HEY2 PTPN6 NDC80 NEFL LCK ARHGAP11A EMX2 SAMD12 CDC7 DEPDC1 TCF7 TRAT1 S100A9 MUC1 GLB1L2 CXCR4 CX3CR1 DTL ROR2 CEACAM6 IL11RA TNFRSF18 FEZ1 ITGB4 NCAM1 A2M IL1R2 ANLN PDK1 WNT7B PODXL2 TESC CTLA4 NGFR SMPDL3B LCN2 NCAPG2 KCNH2 LGALS1 SERPINB5 PBX1 CCL20 WDR76 GZMB ICOSLG WNK2 SYT17 LIF COL3A1 FCRL2 DUSP4 NUSAP1 LRG1 KIF5C MST1R PKP1 TCF19 ARHGEF26 CHGA SNAI2 MCM2 PRC1 CLSPN ITGA6 SYK CRISPLD1 IFI6 KNL1 TP53 TLR3 FZD3 SIGIRR FABP4 MECOM ADGRE5 MYOCD SYT4 HES1 CD24 MMP11 KCNK5 TPX2 SKA3 IL17B POU2AF1 HMOX1 PPARG ERBB3 TNFRSF10A EFNA4 CENPW SOX9 UNC5D CEACAM8 CXCL14 IL20 KREMEN1 SERINC2 KRT8 ADRB2 S100A8 ADORA2B PYCR1 IKZF3 SMPD3 C3 IL18 EHD2 DEFB1 CD52 PPM1E CDKN2A ARHGAP11B CXCL13 MARCO HNF1A BATF2 CD3E CLDN3 GBP1 ASPM PRDM6 SLC27A2 CEACAM1 CXCL5 CDKN3 HCAR2 TGFBR1 VWDE RNFT2 FAS ASRGL1 IHH KRT19 IFITM1 MYO5C CCL18 KIF18B PRR15L CD74 TRIM29 ACTG2 DLX6 CXCL3 ITGA5 LOXL2

Column: Table_3.docx-0-Gene_name
Caption: genes whose methylation status correlated with significant changes in gene expression (Figure 8A and **Supplementary Table 3**)  DNA methylation levels at promoter CGIs of 20 differentially methylated and differentially expressed genes associated with primary ITF in uterine adenocarcinomas (uADC) and leiomyosarcomas (uLMS)  Click here for additional data file
Genes (20): ITGB3 CHRM2 CXCL16 THBD EFNA4 UNC5D CD70 GABRA5 MST1R SLC27A2 SYK HNF1B TACSTD2 IRAK2 KRT7 KRTCAP3 IL20RA NEFL KRT19 EPSTI1
